Paper: PMC2635635
Gene lists read by software from the paper's tables and supplementary files (Rummagene). Names were converted to human gene symbols, whatever the organism studied; row order is not kept.

Column: ijms-09-02585.nxml--Common
Caption: Genes involved in the repair of double-stranded breaks in DNA are listed in **Table 3**  Genes involved in the repair of double-stranded breaks in DNARAD55RAD51RAD57RAD3RAD4RAD24DDI1MLH3HSM3RAD7MSH3RAD26RAD52RAD54RAD10RAD59RAD1RAD28RAD50RAD14RAD2RAD16RAD5MSH1RAD6RAD53RAD23MAG1PMS1RAD9MSH6MSH2
Genes (20): ATRX CHEK2 DDI1 ERCC1 ERCC6 FEN1 GPAT3 MLH3 MSH2 MSH3 MSH6 PMS1 RAD1 RAD17 RAD50 RAD51 RAD52 RAD9A SHPRH XPC
